Source: Rummagene, which extracts columns of genes from supplementary tables. Genes are given as human symbols even where the study used another organism, and not in the table's order.

Genes (77): ADCY3, ADGRA2, ADPGK, AEBP1, ARMH3, C7, CAMP, CBFA2T3, CDC42EP2, CLEC11A, CLIP3, COL10A1, COL15A1, COL16A1, COL1A1, COL1A2, COL3A1, COL6A1, COL8A2, CRABP1, CX3CR1, DDA1, DDX6, DEFA3, DEFA4, DNAJC1, DRC8, EGFL6, EHD2, ENDOV, FZD4, GGT5, GIMAP8, H2AC19, H2AC25, H2AC4, IFI44, INSIG2, KCNMB4, KIRREL1, LTBP2, LTBP4, LURAP1L, MATN2, MCM9, MICOS10-NBL1, MSRB3, MYOF, NEXN, NFATC1, NFIA, NID1, NR2F1, NSUN4, PGAM1, PKNOX2, PLA2G5, PPIL3, PRRX1, PTGDS, PTPRD, RAB18, RIMS3, RUNX1T1, SNAI2, SPON1, TBXA2R, THAP9, TMEM179, TNS2, TRIM63, TRPC1, UACA, VSTM4, ZCCHC24, ZEB1, ZNF101
Column: Data_Sheet_1.docx-1-Gene_symbol
Caption: to 3360 (2740–3965) gram and characteristics such as maternal age, parity, sex, and ethnicity (**Supplementary Table S1**)  Click here for additional data file

Genes (23): ADGRA2, AEBP1, AHSP, CDC42EP2, COL15A1, COL16A1, COL1A1, COL3A1, COL6A1, COL8A2, EFEMP2, EHD2, FZD4, HBQ1, KANK2, MATN2, RGS11, RUNX1T1, SLC4A1, TBX2, TBXA2R, TRPC1, VIM
Column: Data_Sheet_1.docx-4-Unnamed_0; fgene-10-00354.nxml--Unnamed_0
Caption: to 3360 (2740–3965) gram and characteristics such as maternal age, parity, sex, and ethnicity (**Supplementary Table S1**)  Click here for additional data file

Genes (24): ADGRA2, AEBP1, AHSP, CDC42EP2, COL15A1, COL16A1, COL1A1, COL3A1, COL6A1, COL8A2, EFEMP2, EHD2, FZD4, HBQ1, KANK2, MATN2, MMP12, RGS11, RUNX1T1, SLC4A1, TBX2, TBXA2R, TRPC1, VIM
Column: Data_Sheet_1.docx-5-Module_eigengene_Gene_symbol; Data_Sheet_1.docx-6-Module_eigengene_Gene_symbol; Data_Sheet_1.docx-7-Module_eigengene_Gene_symbol; Data_Sheet_1.docx-8-Module_eigengene_Gene_symbol
Caption: to 3360 (2740–3965) gram and characteristics such as maternal age, parity, sex, and ethnicity (**Supplementary Table S1**)  Click here for additional data file

Paper: PMC6501552
